Paper: PMC8384175 (part 4 of 12)
Source: Rummagene, which extracts columns of genes from supplementary tables. Genes are given as human symbols even where the study used another organism, and not in the table's order.

Column: pcbi.1009224.s006.xlsx-KIRC-Unnamed_5
Caption: Selected samples and features.(XLSX)  Click here for additional data file
Genes (1721): A1CF AAK1 AASS ABCA12 ABCB1 ABCB4 ABCC2 ABCC9 ABCD4 ABCG2 ABHD10 ABI3BP ABO ABRAXAS1 ACAD11 ACADSB ACAN ACAP3 ACCS ACE ACER2 ACOT4 ACVR2A ADAM22 ADAMTS10 ADAMTS2 ADAMTS4 ADAMTSL2 ADAMTSL3 ADAT1 ADCY4 ADCY7 ADRA2B ADSS1 AFAP1L2 AFF3 AFF4 AGAP1 AGAP6 AGO2 AGO4 AGT AGTR1 AHI1 AHNAK2 AJAP1 AK6 AKAP17A AKR7A2 AKR7A3 ALAD ALDH1L1 ALDH3A2 ALDH4A1 ALDH6A1 ALDH8A1 ALDOB ALG11 ALG13 ALG14 ALG8 ALKAL2 ALOX12 ALOX5 ALPK3 ALPL AMDHD1 AMIGO1 ANGPT1 ANK1 ANK3 ANKDD1A ANKRD17 ANKRD26 ANKRD39 ANKRD50 ANKRD65 ANKS1B ANO1 ANO4 ANTXR1 ANXA13 AOX1 AP1G2 AP1S3 AP4S1 APOL4 APOLD1 APOM AQP7 ARFGEF3 ARGLU1 ARHGAP15 ARHGAP18 ARHGAP26 ARHGAP28 ARHGAP32 ARHGAP33 ARHGAP35 ARHGAP42 ARHGEF35 ARHGEF9 ARID2 ARID3B ARID4A ARK2C ARL10 ARL15 ARL4C ARL6 ASB1 ASPDH ASPG ASPHD1 ASPN ASRGL1 ATAD3B ATAD3C ATF3 ATG14 ATG2B ATIC ATOH8 ATP2B2 ATP7B ATXN3 ATXN7 AVPR1B AZGP1 B3GALNT2 B3GNT3 B3GNT4 B4GALT4 BAMBI BBS1 BBS12 BBS5 BBX BCAR3 BCCIP BCDIN3D BCL11A BCL2L2 BDNF BEX4 BEX5 BICDL2 BLTP2 BMF BMP2K BMP4 BMP8B BMPR2 BOC BPHL BRD1 BRD10 BRF1 BRICD5 BSPRY BTAF1 BTBD19 BTBD6 BTBD8 BTC BTNL9 BUD31 C16orf86 C17orf107 C1QL1 C1QL4 C1QTNF1 C1QTNF6 C1R C1S C1orf122 C1orf162 C1orf210 C1orf35 C2 C2CD4C C2orf72 C3 C5orf46 C6orf132 C7 C8orf44-SGK3 C8orf48 C8orf88 CA4 CABP1 CACNA1C CACNA1H CACNA2D1 CACNB2 CADM4 CALHM5 CALM1 CAMKK1 CAPN10 CAPN12 CAPN5 CAPN6 CARS2 CASQ2 CASS4 CATSPER3 CAVIN2 CBFA2T3 CCDC110 CCDC117 CCDC121 CCDC14 CCDC163 CCDC184 CCDC191 CCDC3 CCDC30 CCDC57 CCDC74B CCDC8 CCDC85A CCDC89 CCHCR1 CCL15 CCL18 CCL3 CCL3L3 CCL4L2 CCN1 CCN2 CCN4 CCNB1IP1 CCNJL CCNL1 CCNL2 CCR1 CCR2 CCR4 CD163 CD209 CD247 CD28 CD300LF CD302 CD36 CD5 CD69 CD83 CD84 CD86 CDC14B CDC42BPA CDCP1 CDH4 CDHR2 CDK10 CDK20 CDKL5 CDKN2B CDON CDS1 CEACAM1 CELF1 CENATAC CENPV CEP104 CEP135 CEP15 CEP68 CEP95 CERS6 CES3 CES4A CFAP144 CFAP221 CFAP251 CFAP263 CFH CGN CGRRF1 CHD3 CHKA CHML CHST10 CHST7 CHST9 CHTOP CIART CIB4 CIDEB CIITA CLCN5 CLCN6 CLDN1 CLDN15 CLDN7 CLEC18A CLEC18B CLEC18C CLEC2D CLEC3B CLEC4A CLEC7A CLIP4 CLK1 CLK2 CLK4 CLMN CMTM1 CMTM4 CMTM8 CMYA5 CNNM1 CNNM2 CNTN4 CNTRL COA4 COBL COL12A1 COL1A1 COL21A1 COL27A1 COL4A3 COPZ1 COQ6 CPA3 CPNE5 CRACDL CRACR2B CRAMP1 CREB3L3 CREB5 CREBBP CREBZF CRIP1 CRISPLD2 CRNKL1 CROCC CRY2 CSAD CSNK1G1 CSRNP1 CTDSP2 CTHRC1 CTSZ CTTNBP2 CWF19L1 CX3CR1 CXCL10 CXCL11 CXCL12 CXCR6 CXXC4 CYB5D1 CYB5R5 CYBB CYP26B1 CYP2R1 CYP4A11 CYP4F11 CYP4V2 CYP4X1 CYP51A1 CYRIA CYTH3 CYTH4 DAAM2 DACT1 DACT3 DBP DCAF12L1 DCN DCTN4 DCTN5 DDHD2 DDIT4L DDTL DDX11 DDX17 DDX20 DDX39B DDX3X DEMA1 DENND11 DENND3 DENND5B DEPDC4 DFFB DGKE DHDH DHRS4 DHRSX DHTKD1 DIAPH1 DIP2A DIP2B DIPK1B DISC1 DKK3 DLC1 DMAC2L DMKN DMPK DMRTA1 DMTF1 DMXL2 DNAH11 DNAJB13 DNAJB9 DNAJC16 DNAJC18 DNAJC27 DNAJC6 DNM1 DNPH1 DOC2A DOC2B DOCK4 DOCK5 DOCK6 DRC11 DSCAML1 DSEL DTX3 DTX4 DUSP23 DUSP7 DYNC1H1 DZIP3 EAF2 EBF1 EBF4 ECHDC2 ECM2 ECRG4 EDN2 EDNRB EFCC1 EFEMP1 EFHC2 EFNA4 EFNA5 EFNB3 EGFL7 EGFLAM EHD3 EIF1AY ELAPOR2 ELMOD3 ELN ELOVL6 EMB EMCN EML1 ENAM ENC1 ENDOG ENOSF1 ENPP2 ENTPD2 ENTPD5 ENTREP2 EP400 EPB41L5 EPHA3 EPHA4 ERAP2 ERC1 ERLIN2 ERMAP ERV3-1 ERVK3-1 ESPN ESRRG ETFDH ETV7 EVC EVI2A EXOC8 EXTL3 EZH1 EZR F13A1 F2RL3 F8A1 FABP7 FADS2 FAHD2B FAM107A FAM120B FAM162B FAM168A FAM193B FAM219B FAM229B FAN1 FANCC FAT4 FAXDC2 FBLN2 FBLN5 FBXO27 FBXO33 FBXO41 FCAMR FCER1G FCGR1A FCHSD1 FECH FGF12 FGFBP2 FHIP1A FHIP1B FHL2 FHL5 FILIP1 FILIP1L FKBP5 FLCN FLRT3 FMO2 FMO3 FMOD FNBP4 FOCAD FOS FOSB FOXF1 FOXJ3 FOXK1 FOXO4 FOXP2 FOXQ1 FOXS1 FPR1 FRA10AC1 FRAS1 FREM2 FRK FRMD3 FRS3 FTCD FUCA2 FUT6 GAB1 GABRB3 GADD45B GALC GALNT12 GALNT15 GALNT16 GALNT4 GALNT9 GALT GAS7 GATA2 GCC2 GCHFR GDA GDF11 GDF6 GEM GHR GJA5 GJB1 GJC1 GJC2 GLIPR1L2 GLIPR2 GLUD1 GLYATL2 GMEB1 GMIP GMPR2 GNA15 GNG7 GNGT1 GNL3L GNLY GOLT1A GPAT3 GPCPD1 GPD1 GPIHBP1 GPNMB GPR132 GPR155 GPR161 GPR20 GPR3 GPR34 GPR37 GPR39 GPRASP1 GPRIN2 GPT GRAMD1C GRAMD4 GRIK3 GRK3 GSTM1 GSTM2 GSTO2 GSTT2B GTF2IRD2 GTF3A GTF3C4 GTF3C6 GUCY1A2 GXYLT2 H1-2 H2AC6 H2AC8 H3C10 H3C6 H4C8 HABP2 HAO2 HAPLN1 HARS2 HAVCR2 HCN3 HDAC10 HDAC4 HDHD3 HECW2 HELZ HEPH HES1 HEY1 HEY2 HEYL HIC2 HID1 HIF1AN HIGD1B HIPK2 HIVEP1 HLA-B HLA-DQA2 HLA-G HMBOX1 HMCN1 HMGCL HMGCS2 HNRNPAB HNRNPH1 HOGA1 HOMEZ HOXB2 HOXB8 HOXD3 HOXD4 HOXD9 HPSE HRC HRH2 HSDL2 HSPA12A HSPA12B HSPA9 HSPB6 HSPE1 HYDIN IBA57 ICOSLG ID1 IDNK IDO1 IER3 IFNLR1 IFT57 IGF1R IGF2BP1 IGSF3 IGSF6 IKBKB IKBKE IL11RA IL33 IL7R ILDR2 IMP3 INCA1 INHBA INHBB INMT INPP5B INTS6L IP6K3 IRAG1 IRF6 IRF8 ISLR ITGA11 ITGA9 ITGAX ITK JADE2 JAG2 JCHAIN JHY JMJD1C JPH2 JRK KANK1 KANSL1L KAZN KCNAB1 KCNE4 KCNJ2 KCNJ3 KCNK3 KCNMA1 KCTD13 KCTD7 KCTD9 KDELR3 KDM4C KDM5A KDM5D KDM6A KHDC4 KHNYN KIAA0319L KIAA1549 KIAA1614 KIAA1958 KIF16B KIF26A KIF3B KIFC2 KIRREL1 KISS1R KITLG KLF12 KLF13 KLF15 KLF4 KLF7 KLF8 KLF9 KLHDC1 KLHDC2 KLHDC8A KLHL11 KLHL18 KLHL32 KLHL36 KMO KNDC1 KNOP1 KRT10 KRT19 KRT80 KRTCAP3 KSR1 L2HGDH L3HYPDH L3MBTL3 LAD1 LAMB1 LAMC3 LAMP3 LAMTOR5 LARGE2 LARS1 LASP1NB LCAT LDHD LDLRAD2 LENG8 LETMD1 LGALS3BP LGI4 LHFPL2 LIF LIFR LILRA1 LILRA5 LILRB5 LIME1 LIMK2 LIN7A LIPC LIPE LMBR1L LNP1 LNX1 LOC102724159 LOXL4 LPAR1 LPAR5 LPIN3 LPL LPXN LRBA LRCH3 LRFN3 LRFN4 LRG1 LRIG2 LRIG3 LRP3 LRRC10B LRRC19 LRRC70 LRRC8B LTB4R LTBP2 LTBP4 LTO1 LUC7L LUC7L3 LUM LURAP1 LUZP1 LY96 LYSMD1 MACROH2A1 MACROH2A2 MAFB MAGI1 MAL MALL MAMDC4 MAP10 MAP1B MAP3K7CL MAP3K8 MAP4K2 MAP7 MAP7D2 MAP9 MAPK15 MAPK1IP1L MAPK8IP3 MAPRE2 MAPT MARK1 MARVELD2 MARVELD3 MASP1 MATCAP1 MAX MBOAT1 MCC MCF2L MCHR1 MCUB MCUR1 MDGA1 MDK MDM4 MDP1 MED7 MEGF6 MEI4 MEIS1 MEIS2 MEST METRNL METTL17 METTL24 METTL3 MFAP3 MFAP4 MFSD12 MGAM MGAT2 MGAT3 MIA2 MICAL3 MICB MICU1 MICU3 MID2 MIGA1 MIGA2 MITD1 MIX23 MKLN1 MLEC MLH3 MLXIPL MMP19 MMP2 MMP7 MMRN1 MOAP1 MOCS3 MOGAT3 MON2 MORN1 MPHOSPH8 MPL MPV17L MRAS MRNIP MRPL22 MRPS31 MRTFB MSL3 MSR1 MSRA MST1 MSX1 MT1E MT1F MT1X MTCH2 MTERF2 MTERF4 MTHFD1 MTHFD1L MTHFR MTRF1 MTRF1L MUTYH MYH14 MYL3 MYL5 MYO1B MYO3A MYO5A MYO9A MYOM1 MYOZ1 MYSM1 NABP1 NACAD NADSYN1 NAGS NAP1L2 NAPSA NASP NBAS NBEA NBEAL1 NBEAL2 NBPF1 NBPF12 NBPF3 NCKAP1L NCR3LG1 NDN NDOR1 NDUFA1 NECTIN3 NEDD9 NEFL NEIL1 NEK3 NEMF NES NEURL4 NEXN NFASC NFKBIA NGDN NGEF NGFR NHLRC1 NHSL1 NIN NIPAL3 NKD2 NKTR NLRP3 NLRP6 NME5 NMUR1 NOP9 NOVA2 NPAS2 NPHP3 NPHP4 NPIPA5 NPL NPR3 NPTX2 NR1D2 NR2F1 NRCAM NRDE2 NRG3 NRIP2 NRXN2 NSUN4 NT5DC3 NTM NUAK2 NUBPL NUDT12 NUDT13 NUTM2D NXF1 NXN NXNL2 OAZ2 OCLN OGA OGT OIT3 OLR1 OPHN1 OR2T10 OR51E1 OR51E2 ORMDL1 OSCP1 OTUD7A P2RY10 P2RY12 P2RY13 P2RY6 PABPC1L PABPC4L PALLD PALM2AKAP2 PALM3 PALMD PAN2 PANK1 PARD6G PARP16 PARP6 PATJ PAXBP1 PBX1 PCDHB16 PCDHGB7 PCF11 PCK1 PCM1 PCOLCE2 PCSK1N PCSK6 PDCD5 PDE2A PDE3A PDE5A PDE7B PDLIM3 PDLIM5 PDPK1 PDPR PDSS1 PDZD2 PDZRN3 PEAK1 PEG10 PEPD PEX7 PGBD1 PGBD5 PGF PGGHG PGS1 PHETA2 PHGDH PHLDA2 PHOSPHO2 PHTF1 PHYHIPL PHYKPL PIAS2 PIDD1 PIEZO2 PIGH PIGR PIGV PIH1D2 PIK3AP1 PIK3CG PIK3R3 PIPOX PKHD1 PKLR PKP2 PKP4 PLA2G12B PLA2G6 PLA2G7 PLAAT4 PLB1 PLCE1 PLCH1 PLCL1 PLD1 PLEK PLEKHA4 PLEKHA7 PLEKHG3 PLEKHH1 PLEKHM3 PLEKHO1 PLP2 PLPP2 PLPP7 PLPPR5 PLXDC1 PLXNA1 PM20D2 PMP22 PNCK PNISR PNMA8A PNN PODXL2 POLG2 POMZP3 POP5 POPDC1 POPDC2 POU2AF3 PPARA PPARGC1B PPFIA4 PPIC PPP1R12B PPP1R13B PPP1R14C PPP1R16B PPP1R3E PPP1R9A PPWD1 PRAG1 PRAME PRAP1 PRDM10 PRELP PRF1 PRIMA1 PRKAB1 PRKD1 PRODH PROM1 PRPF38A PRPF38B PRPF39 PRR29 PRR5L PRSS16 PRTFDC1 PSAT1 PSME4 PSORS1C1 PTAFR PTGER3 PTGER4 PTGFRN PTGR2 PTH1R PTK2 PTN PTPN14 PTPN3 PTPRD PUDP PXDNL PXMP2 PXYLP1 QTMAN RAB19 RAB24 RAB3IP RAB42 RAB6B RAB7B RABL3 RAP1GAP2 RAPGEF2 RAPGEF3 RAPGEFL1 RARS1 RASD2 RASEF RASGEF1A RASSF2 RBFOX2 RBM25 RBM33 RBM39 RBM5 RBP4 RC3H2 RCOR3 RDH13 REG1A REN REPS2 RERGL RFTN2 RFX7 RGL3 RGP1 RGS1 RGS10 RGS2 RGS7BP RGS9 RHBDL1 RHEX RHPN1 RIBC1 RIC1 RILP RIN1 RIOK3 RIPOR2 RIPOR3 RMP64 RNASE2 RNASET2 RNF157 RNF180 RNF186 RNF207 RNF24 ROCK2 ROR1 RPN1 RPS26 RPS4Y1 RPS6KA5 RSL1D1 RSPH9 RSRP1 RTP4 RUNDC1 RUNX3 S100A1 S100A11 S100A3 S1PR2 S1PR3 S1PR5 SALL2 SAMD15 SAMD5 SAP30L SARAF SAT1 SATB2 SBF2 SCAMP5 SCGB1D2 SCGN SCIMP SCIN SCML1 SCN4B SCN9A SDR42E1 SEC14L1 SECISBP2 SELENOI SEMA3G SEMA4D SEMA5A SEMA6C SENP8 SERINC3 SERPINA6 SERPINE1 SESTD1 SETD3 SETD4 SETD6 SFRP2 SFXN1 SGIP1 SGK1 SGSM1 SH2D4A SH3BP4 SHE SHISA4 SHISA9 SHPK SHPRH SIGLEC10 SIGLEC14 SIGLEC8 SIGLEC9 SIM1 SIMC1 SIPA1L1 SIPA1L3 SKAP1 SLAIN1 SLC10A2 SLC12A2 SLC12A8 SLC13A1 SLC16A13 SLC16A2 SLC16A9 SLC17A1 SLC17A2 SLC17A4 SLC1A3 SLC22A11 SLC22A12 SLC22A4 SLC22A6 SLC23A3 SLC25A34 SLC25A44 SLC26A1 SLC26A9 SLC27A2 SLC2A5 SLC34A2 SLC35D2 SLC37A2 SLC39A8 SLC39A9 SLC46A1 SLC49A3 SLC5A1 SLC5A10 SLC5A12 SLC5A3 SLC5A8 SLC5A9 SLC6A6 SLC6A8 SLC7A5 SLC7A6 SLC9B2 SLCO1C1 SLCO2B1 SLCO4A1 SLFN12 SLIT3 SLITRK4 SLU7 SMAD6 SMAGP SMARCA1 SMCO4 SMG1 SMIM26 SMIM3 SMLR1 SMOC2 SMPDL3B SNAI1 SNAP25 SNAPC3 SNED1 SNX29 SNX30 SNX4 SOCS3 SOCS7 SORCS3 SORT1 SOWAHB SOWAHC SOWAHD SOX17 SOX7 SOX9 SPAG5 SPAG9 SPATA24 SPATA7 SPC25 SPEF2 SPICE1 SPOCK1 SPON1 SPON2 SPR SPRING1 SPRYD7 SPSB1 SPTLC3 SPX SRGAP2B SRSF11 SRSF5 SRSF6 SRSF7 SS18L2 SSH1 SSTR1 SSTR2 ST6GALNAC3 ST7L ST8SIA4 STAB1 STAC3 STARD9 STBD1 STEAP1 STEAP3 STEAP4 STIM2 STIMATE STK33 STON1 STX17 STXBP1 SUGCT SUGP2 SULT1C2 SUSD2 SUSD3 SVIL SYDE2 SYK SYNDIG1 SYNE3 SYT9 SYTL2 SYTL4 TADA2A TAGAP TAL1 TAL2 TARBP1 TARS3 TASL TBC1D16 TBX3 TCERG1 TCF7L1 TEF TEKT2 TEKTIP1 TEN1 TENM1 TEP1 TESK2 TET3 TEX11 TFPI2 TFRC TGFB2 TGFBI TGFBR3 THBD THBS2 THEM5 THEMIS2 THOC1 THRA THSD1 THSD7B THTPA THUMPD2 TIA1 TIMP3 TLE2 TLL1 TLR5 TLR8 TM7SF3 TM9SF1 TMC7 TMED8 TMEM119 TMEM130 TMEM138 TMEM163 TMEM174 TMEM177 TMEM178B TMEM18 TMEM181 TMEM233 TMEM245 TMEM25 TMEM252 TMEM255B TMEM26 TMEM260 TMEM38B TMEM45A TMEM72 TMEM80 TMEM82 TMEM92 TMOD1 TMSB4Y TNC TNFRSF10D TNFRSF25 TNFSF8 TNKS TNRC6A TNRC6C TOB2 TOLLIP TOMM20 TOMM20L TOX4 TP53I3 TP53TG5 TPGS1 TPMT TPPP TPRN TPSAB1 TPSD1 TRAF4 TRAF6 TRERF1 TRHDE TRIB3 TRIM10 TRIM52 TRIM66 TRIP11 TRMO TRMT10B TRMT10C TRMT13 TRMT5 TRO TRPA1 TRPC4 TRPC6 TRPM2 TRPM3 TRUB2 TSC1 TSC22D3 TSPAN2 TSPOAP1 TSPYL5 TTC1 TTC12 TTC31 TTF1 TTLL7 TUB TUBE1 TUBGCP6 TUT4 TYW1B UBE3D UBE4A UBXN8 UGT1A6 UGT1A9 UGT3A1 UHRF2 ULBP3 ULK3 UMPS UNC13B UNG UNKL USHBP1 USP13 USP27X USP34 USP37 USP49 USP8 USP9Y UTP15 UTY VANGL2 VAPB VASH1 VAV1 VCAN VDR VIL1 VIRMA VMAC VPS13A VSIG4 VTI1B VWCE WASF3 WDCP WDFY2 WDPCP WDR17 WDR20 WDR27 WDR31 WDR72 WDR90 WSB1 WTIP XPO7 XRRA1 YPEL1 YTHDF2 ZBED6 ZBED8 ZBTB34 ZBTB39 ZBTB42 ZBTB5 ZC3H12B ZC3H12C ZC3HAV1 ZCCHC14 ZDHHC15 ZDHHC2 ZDHHC6 ZEB1 ZFAND1 ZFC3H1 ZFP14 ZFP36 ZFP92 ZFX ZFYVE21 ZFYVE28 ZFYVE9 ZHX3 ZIK1 ZKSCAN1 ZKSCAN2 ZKSCAN3 ZKSCAN4 ZMAT1 ZNF101 ZNF112 ZNF121 ZNF132 ZNF134 ZNF135 ZNF148 ZNF154 ZNF160 ZNF175 ZNF189 ZNF202 ZNF214 ZNF219 ZNF224 ZNF225 ZNF226 ZNF229 ZNF230 ZNF235 ZNF248 ZNF274 ZNF276 ZNF284 ZNF30 ZNF320 ZNF333 ZNF334 ZNF345 ZNF35 ZNF354B ZNF354C ZNF362 ZNF366 ZNF385B ZNF391 ZNF396 ZNF397 ZNF415 ZNF417 ZNF418 ZNF423 ZNF45 ZNF454 ZNF462 ZNF470 ZNF471 ZNF491 ZNF502 ZNF506 ZNF519 ZNF529 ZNF532 ZNF549 ZNF551 ZNF559 ZNF561 ZNF577 ZNF582 ZNF583 ZNF586 ZNF589 ZNF596 ZNF607 ZNF610 ZNF618 ZNF621 ZNF655 ZNF669 ZNF671 ZNF699 ZNF7 ZNF703 ZNF704 ZNF711 ZNF736 ZNF740 ZNF75D ZNF772 ZNF782 ZNF789 ZNF793 ZNF813 ZNF823 ZNF835 ZNF839 ZNF845 ZNF846 ZNF853 ZNF875 ZNF883 ZSCAN12 ZSWIM6

Column: pcbi.1009224.s006.xlsx-KIRC-Unnamed_7
Caption: Selected samples and features.(XLSX)  Click here for additional data file
Genes (1925): ABCB10 ABCB6 ABHD18 ABHD5 ABHD8 ABL1 ABLIM2 ABT1 ACAD8 ACADSB ACAP2 ACO1 ACOT8 ACP5 ACP6 ACRBP ACSS2 ACTC1 ACTR2 ACTR6 ADAM28 ADAM33 ADAM9 ADAMTS10 ADAMTS12 ADAMTS18 ADAMTSL5 ADCY10 ADCY2 ADCY9 ADGRE2 ADGRG5 ADGRL4 ADK ADM5 ADNP2 ADO ADORA2A ADPRM ADRA2C AFF1 AGAP6 AGFG2 AGL AGPS AHSA1 AK2 AKAP10 AKAP13 AKAP19 AKR1A1 AKR1C4 AKR7A2 ALAS1 ALDH1A2 ALDH2 ALDOB ALG11 ALG14 ALG6 ALOX15B ALPK3 ALYREF AMER2 AMFR AMZ1 AMZ2 ANAPC1 ANAPC4 ANAPC5 ANG ANGPTL2 ANKH ANKRD13D ANKRD17 ANKRD33 ANKRD42 ANKRD55 ANKRD60 ANKS1A ANKS6 ANKZF1 ANLN ANO3 ANO6 ANP32E ANXA2 AP1M1 AP2B1 APBB3 APOBEC3H APOC1 APOL6 APOM APPL1 AQP4 AQP7 ARFGAP1 ARFGEF2 ARHGAP1 ARHGAP23 ARHGAP36 ARHGAP40 ARHGEF35 ARHGEF37 ARHGEF6 ARL2BP ARL3 ARMC1 ARMC7 ARMH4 ARNT2 ARPC3 ARPC5 ARPP19 ARSD ARSI ASB7 ASCC1 ASCL2 ASCL5 ATAD2 ATG10 ATG2B ATG5 ATG9A ATL2 ATM ATP11C ATP1B3 ATP2A3 ATP5ME ATP5MJ ATP6V1D ATP6V1G3 ATP7B ATR AURKAIP1 AVL9 AWAT1 AWAT2 AZIN1 B4GALT5 BABAM2 BACE1 BAG5 BANF1 BAZ2A BBIP1 BBOF1 BCAP31 BCL2L1 BCL2L10 BCL6 BCL6B BET1 BET1L BEX1 BICD1 BIRC7 BKGD BMP2K BPI BPIFB3 BRAT1 BRCA1 BRD3 BRF1 BRIX1 BRMS1L BST2 BTBD17 BTBD18 BTD BTN1A1 BTN2A1 BTN3A3 BUD13 BYSL C10orf53 C11orf24 C11orf58 C11orf91 C11orf98 C14orf119 C15orf40 C16orf96 C17orf67 C17orf75 C19orf67 C1QBP C1orf141 C1orf50 C21orf58 C2CD4C C2orf42 C2orf76 C4B C4orf33 C4orf51 C6orf52 CAB39 CABP7 CACNA1E CACNA2D3 CACNG5 CACNG8 CADPS CAGE1 CALHM5 CALN1 CALR3 CAMK2D CAMSAP1 CAPN2 CAPZA1 CARD9 CARS2 CARTPT CASKIN1 CBL CBLL1 CBR4 CC2D1B CCDC120 CCDC158 CCDC167 CCDC18 CCDC180 CCDC185 CCDC198 CCDC24 CCDC25 CCDC32 CCDC40 CCDC51 CCDC59 CCDC70 CCDC8 CCDC85C CCDC90B CCDC93 CCL1 CCL16 CCL5 CCNB3 CCNDBP1 CCNE2 CCNG2 CCNT1 CCP110 CCR1 CCT2 CCT5 CCT7 CD151 CD19 CD28 CD34 CD47 CDC34 CDC42EP2 CDC7 CDH12 CDH22 CDH8 CDHR3 CDK12 CDK13 CDK5 CDK5RAP1 CDK8 CDKN2C CDKN3 CDV3 CEMIP CEMIP2 CENPC CEP170B CEP350 CEP43 CEP78 CER1 CES1 CFAP100 CFAP298 CFAP65 CFH CFHR1 CFHR2 CGB5 CHCHD2 CHCHD3 CHCHD6 CHD1 CHD8 CHI3L1 CHP2 CHPF CHPF2 CHRNA2 CHRNA4 CHRNG CHST1 CHTF8 CIAO2A CIB3 CIBAR2 CILK1 CIMIP6 CIP2A CKMT2 CLCN2 CLCN4 CLEC12B CLEC2B CLIC2 CLIC4 CLOCK CLPX CLRN1 CLXN CMC1 CMKLR1 CMPK2 CNGA2 CNGA3 CNIH1 CNIH4 CNKSR2 CNOT3 CNOT6 CNR1 CNTNAP1 COG4 COL1A2 COL20A1 COL22A1 COL5A2 COMMD8 COPS3 COPS5 COPS7B COX14 COX18 COX4I2 COX5A COX6A2 CP CPA6 CPEB2 CPLANE1 CPM CPNE3 CPNE5 CPSF2 CPSF7 CRABP1 CRACR2A CRBN CRCT1 CRELD2 CRHR1 CRIP2 CRISP2 CRK CROT CRTC2 CRYM CSAD CSH2 CSKMT CSNK1G3 CSNK2A1 CSNK2B CSRNP3 CST6 CST9 CTAGE9 CTNNBIP1 CTR9 CTSS CTSW CTSZ CTU1 CTXN3 CUEDC2 CWC25 CXCL5 CXCR6 CYC1 CYLD CYP27C1 CYP2E1 CYP4F22 CYP4F8 CYSTM1 CYTH3 DAND5 DAP DAPK3 DBF4B DCAF11 DCAF12L1 DCAF12L2 DCAF17 DCAF4 DCAF6 DCAKD DCDC1 DCHS1 DCHS2 DCLK1 DCPH1 DCT DCTPP1 DCUN1D3 DDX24 DDX47 DDX50 DDX51 DDX55 DECR1 DEF8 DEFB107A DEFB135 DENND2B DENR DERL2 DES DGAT2L6 DGCR2 DGKE DHX34 DHX40 DIAPH3 DICER1 DIMT1 DISC1 DLC1 DLGAP1 DLK1 DMAC2 DMRT3 DMTF1 DNAH10 DNAI7 DNAJB9 DNAJC25 DNAJC3 DNASE1L2 DNM2 DNMT3B DNTTIP2 DOCK9 DOHH DOK7 DOP1B DPAGT1 DPP6 DPP8 DRAM1 DRC9 DRD3 DRD4 DRD5 DSCC1 DTWD2 DTX1 DUSP11 DUSP8 DUT DYNLL1 DYNLRB1 DZANK1 EARS2 EBLN1 EBNA1BP2 ECSCR ECSIT ECT2L EDEM1 EDN1 EEF1AKMT3 EGF EHBP1L1 EID1 EIF1AD EIF2S1 EIF4E2 EIF4G1 EIF4G2 EIF6 ELMO3 ELOVL5 ELOVL6 EMB EMC6 EME1 EMP2 ENSA ENTPD5 EPHX4 ERGIC3 ERH ERI2 ERICH4 ERICH6 ERP27 ESF1 ESM1 ESRRG ETFRF1 ETHE1 ETV6 EXO1 EXOSC4 EXPH5 EXT2 EZR FABP7 FAHD1 FAM107A FAM161B FAM171A1 FAM220A FAM47C FAM89B FAM90A1 FANCC FANCI FANCM FASTKD3 FATE1 FAXC FBH1 FBLL1 FBN2 FBXL12 FBXL18 FBXL5 FBXO15 FBXO30 FBXO40 FBXO45 FBXO5 FBXO9 FBXW10B FCHSD2 FCN2 FERMT1 FEZ1 FEZ2 FFAR1 FGD6 FGF21 FGF22 FGF6 FGF8 FHL1 FIG4 FILIP1 FKBP2 FLRT1 FN1 FNDC1 FNDC3B FNDC7 FOXE3 FOXI2 FPGS FPR3 FRG2C FRMPD4 FRYL FSIP1 FSIP2 FTCDNL1 FUOM FURIN FUT4 FUT6 FYCO1 G6PC1 GABARAPL2 GABPB1 GABRA5 GABRE GADD45B GAL3ST3 GAL3ST4 GALNT14 GALNT15 GALNT5 GALNTL6 GARIN3 GARRE1 GBF1 GBGT1 GCAT GCM1 GDAP2 GDNF GDPD2 GDPD3 GEN1 GFAP GFPT2 GFRA4 GFRAL GGN GGNBP2 GGT6 GGT7 GH2 GIPC1 GIT2 GJC2 GLB1 GLUD1 GLUD2 GNB1 GOLGA3 GOLGA7 GOLPH3 GPANK1 GPATCH1 GPBP1 GPC3 GPNMB GPR151 GPR156 GPR15LG GPR173 GPR35 GPR50 GPR82 GPR84 GPRASP3 GRB2 GRIK1 GRM8 GRPR GSDMB GSPT1 GSR GSTM1 GSTO1 GTF2E1 GTF2H1 GTF2H5 GTF3A GTPBP4 GUCY2F GUSB GYG2 GYS1 H1-1 H2AX H2AZ2 H3C2 H3C6 H4C9 H6PD HACL1 HAPLN4 HAS1 HAT1 HAUS5 HAUS7 HBS1L HCLS1 HCN1 HDHD3 HEATR6 HEBP1 HECA HECTD3 HEG1 HELQ HERC2 HEY1 HEYL HGD HGFAC HHIPL1 HIBCH HIGD1A HINFP HINT2 HIRA HK1 HLX HMGN4 HNRNPA0 HNRNPF HNRNPK HNRNPR HOMEZ HOXB5 HOXD3 HOXD4 HOXD9 HPS3 HPS5 HPS6 HS2ST1 HSD17B11 HSF4 HSH2D HSP90AA1 HSPA12B HSPA1B HSPA4L HSPB1 HSPB6 HSPBP1 HTR6 IAH1 ID3 IDE IFI6 IFITM3 IFITM5 IFT25 IGDCC3 IGF1 IGF2BP1 IGFALS IGSF22 IKBKB IKZF1 IL13 IL15 IL16 IL18R1 IL1A IL21R IL31RA ILK INO80D INPPL1 INSYN2A IPO13 IRAK3 IRF3 IRF5 IRF7 IRGC ISCA2 IST1 ISYNA1 ITCH ITGA3 ITGAD ITIH4 ITM2A ITM2C ITPA ITPR2 ITPR3 ITPRIPL1 IZUMO1 IZUMO2 JADE1 JAK3 JAM3 JMJD6 JPH3 JRK KANK3 KANK4 KANSL1L KATNAL1 KBTBD4 KBTBD6 KCNA3 KCNA4 KCNA5 KCNA6 KCNA7 KCNAB2 KCND1 KCNE5 KCNG1 KCNJ13 KCNJ9 KCNQ4 KCTD20 KCTD5 KDM1A KDM2B KDM4A KEAP1 KHK KIAA0232 KIF19 KIF21B KIF4B KIF5A KIF5B KIF9 KLC3 KLF1 KLHDC10 KLHL1 KLHL11 KLHL18 KLHL24 KLHL27 KLHL31 KLHL35 KLHL40 KLK3 KLK7 KLK8 KMT2C KMT2E KNTC1 KPNA5 KRAS KRTAP1-5 KRTAP12-1 KRTAP4-12 KRTAP4-8 KRTAP5-5 KRTAP5-6 L1CAM LACTBL1 LAD1 LAMA4 LAMTOR5 LARP7 LBHD1 LCE1C LCE2A LCE3D LCK LCMT1 LCN1 LCORL LDB1 LDHB LDLR LDLRAD3 LDLRAD4 LEFTY2 LEP LETM1 LETM2 LFNG LHFPL3 LHFPL4 LILRB4 LIN54 LIN7C LINS1 LIPE LMBRD2 LMNTD2 LNX2 LONP2 LOXL1 LPAR4 LPL LRCH2 LRP10 LRP8 LRR1 LRRC10B LRRC15 LRRC3 LRRC30 LRRC36 LRRC37B LRRC40 LRRC42 LRRC55 LSM14B LST1 LTK LUM LVRN LY6G5B LY75 LYPD5 LYRM1 LYRM4 LYRM7 LYSMD1 LYZL1 MADD MAFG MAGEE2 MAGOHB MAN1A2 MANEA MANF MAP2K4 MAP2K5 MAP2K7 MAP3K2 MAPK14 MAPK4 MAPK7 MAPKAP1 MAPKAPK2 MAPKAPK5 MAPRE2 MATCAP2 MAX MB MBLAC2 MBTD1 MCF2 MCFD2 MDH1B MDP1 ME2 MEA1 MEAK7 MED19 MED20 MED7 MEF2A MEGF10 MEIS1 MELTF MET METTL1 METTL16 METTL23 METTL27 METTL6 METTL8 METTL9 MFSD8 MGAT2 MGAT3 MGST1 MICAL3 MID1 MIER1 MIS12 MLLT10 MLNR MLXIP MMP19 MMP20 MMS22L MOB1A MOSMO MPC1 MPDZ MPPED1 MRPL11 MRPL13 MRPL14 MRPL2 MRPL21 MRPL27 MRPL38 MRPL44 MRPS18C MRPS26 MRPS34 MRPS35 MRRF MS4A8 MTAP MTBP MTHFD2L MTMR4 MTMR7 MTNAP1 MTNR1B MTRES1 MTSS2 MTUS1 MUC1 MUC5AC MUCL1 MUSTN1 MXI1 MYCBP2 MYL12A MYL9 MYO1D MYOZ3 NAA20 NAA30 NACA NADK NANOS1 NAT1 NATD1 NBEAL1 NBEAL2 NBN NCAM1 NCBP2L NCR3 NDUFA11 NDUFA3 NDUFAF4 NDUFAF5 NDUFB2 NDUFS3 NDUFS7 NDUFV3 NECAB3 NEK8 NEK9 NELFB NEURL2 NEXMIF NEXN NFATC2IP NFRKB NFU1 NHLRC2 NHLRC3 NHSL2 NIBAN2 NIBAN3 NIPA1 NIPAL1 NIPSNAP2 NKG7 NKIRAS1 NKTR NLGN3 NME1 NME2 NNMT NOBOX NOCT NOL7 NOP58 NOTCH1 NOX1 NOX3 NOX5 NPAT NPEPPS NPHS2 NPIPA1 NPIPA3 NPIPA8 NPTXR NR1D2 NR2C1 NR2F6 NRIP2 NRIP3 NRK NRL NRXN1 NRXN2 NSD1 NTN3 NUCKS1 NUDT10 NUDT5 NUF2 NUGGC NUMB NUP210 NUP37 NUP42 NUP85 NUS1 NYX OCA2 ODAPH OGFR OLFM4 OPRK1 OR10A3 OR10A4 OR1E1 OR1I1 OR1J4 OR2AK2 OR2L3 OR2M3 OR2T33 OR2Y1 OR4A16 OR4A5 OR4C16 OR4D2 OR4X1 OR51E2 OR51G2 OR51L1 OR56B4 OR6V1 OR7D4 OR8B12 OR8D4 OR8H1 OR8K5 OR9K2 OST4 OTUB1 OTULIN OVCA2 OXA1L OXR1 P2RY10 P3H2 P4HA3 PABIR1 PABPC3 PABPC5 PAFAH1B2 PAICS PAK1IP1 PAK6 PANK2 PAQR9 PARP1 PAXIP1 PBLD PBXIP1 PCBP3 PCDH1 PCDH19 PCDHA10 PCDHB10 PCDHB12 PCDHB15 PCDHB8 PCGF5 PCMTD1 PCYT1B PDCD1LG2 PDCD2L PDE11A PDE1A PDE4C PDGFD PDIA3 PDK2 PDLIM5 PDP1 PDXP PDYN PDZD2 PEAK1 PERM1 PEX11B PEX13 PEX5L PF4 PFDN2 PFKFB1 PFKFB3 PGLS PGLYRP1 PHACTR1 PHACTR4 PHF7 PHKB PHTF2 PI4K2B PIGU PIGZ PINK1 PIWIL4 PJA2 PLAC9 PLAGL2 PLBD2 PLD3 PLEK PLEKHH1 PLG PLGLB1 PLIN2 PLK5 PLPBP PLPP7 PLXNB3 PLXNC1 PM20D1 PM20D2 PMPCA PNMA3 POC1B PODNL1 POF1B POGLUT3 POLR1H POLR2I POLR3B POLR3F POLR3G PON1 POP5 POSTN POU3F4 POU5F1 PPA1 PPARG PPAT PPDPFL PPIB PPIL1 PPM1B PPM1L PPM1M PPP1R14A PPP1R36 PPP2CA PPP2R5E PPP3CC PPP4R2 PPRC1 PPTC7 PRC1 PRDM2 PRDM4 PRDM9 PRELID2 PRELID3B PRKAR1B PRLHR PRMT9 PROM1 PROSER1 PROSER3 PROZ PRPF3 PRPF40A PRPF6 PRPSAP1 PRR5L PRRG2 PRSS3 PRSS50 PSG11 PSKH1 PSKH2 PSMA2 PSMA7 PSMB2 PSMB6 PSMC2 PSMC4 PSMD4 PSMD8 PSME3IP1 PSMF1 PSORS1C1 PTBP2 PTH2R PTK6 PTPN13 PTPN9 PTPRA PTPRG PTPRK PTPRQ PTPRR PTS PTTG1 PUS10 PUS7 PXDN QDPR QSER1 RAB11B RAB18 RAB20 RAB21 RAB28 RAB30 RAB33B RAB37 RAB39A RAB5IF RAB6C RAB9B RABEP2 RABL3 RABL6 RAD1 RAD23A RAD50 RAI1 RALGAPA1 RALGPS2 RANBP3 RANGRF RAP1B RAPSN RASA1 RASGRF1 RASL10B RAX2 RBFOX1 RBKS RBM15 RBM15B RBM18 RBM42 RBM46 RBPMS2 RCBTB1 RCE1 RDX REG1A REG3G REPIN1 REST RFX8 RGMB RGN RGPD3 RGS7 RHCE RHOBTB1 RHOH RHOT1 RIC8A RILPL2 RIMS1 RIOK1 RIOK3 RLF RMDN1 RMI1 RMND1 RNASE4 RNASEH1 RNF121 RNF139 RNF144A RNF144B RNF157 RNF7 RPA3 RPEL1 RPH3A RPL13A RPL27 RPL34 RPL36AL RPL7 RPLP0 RPLP1 RPRD2 RPS11 RPS12 RPS18 RPS23 RPS27L RPS29 RPS6KA5 RPSA RPTOR RRAS2 RRP15 RRP1B RRP8 RSBN1L RSPH9 RSPRY1 RSRC2 RTCA RTF1 RTL4 RTL9 RTP3 RWDD4 S100A14 SAC3D1 SALL3 SAMD15 SAMD9 SAP18 SAP30 SAR1A SATB2 SAXO4 SBK2 SCAF11 SCAMP2 SCD SCG3 SCG5 SCGB2A1 SCGB2B2 SCLT1 SCN4B SCO1 SDSL SEC11A SEC11C SEC16B SEC22A SEC24B SEH1L SEMA4G SEMA6B SENP6 SERAC1 SERINC4 SERPINA3 SERPINA5 SERPINA6 SERTAD2 SERTAD4 SF3A2 SFR1 SFT2D3 SFXN4 SFXN5 SGCG SH3BP5 SHARPIN SHC4 SHE SHISA5 SHLD2 SHPRH SIAH2 SIAH3 SIRT1 SKAP1 SKP2 SLAMF7 SLAMF8 SLC10A2 SLC10A7 SLC12A2 SLC16A11 SLC16A5 SLC19A2 SLC22A1 SLC22A12 SLC22A13 SLC22A16 SLC22A31 SLC23A3 SLC25A10 SLC25A18 SLC25A29 SLC25A30 SLC25A44 SLC26A5 SLC2A13 SLC30A10 SLC34A1 SLC34A2 SLC35D4 SLC35E4 SLC35F2 SLC35G6 SLC36A4 SLC37A4 SLC39A10 SLC39A14 SLC39A9 SLC3A2 SLC43A1 SLC43A3 SLC45A2 SLC4A2 SLC4A4 SLC4A9 SLC52A1 SLC52A2 SLC5A12 SLC5A2 SLC60A2 SLC6A14 SLC6A17 SLC75A1 SLC7A10 SLC7A3 SLC8B1 SLC9A3 SLC9C1 SLF1 SLPI SLU7 SMAD4 SMAGP SMARCA5 SMCO4 SMG5 SMIM17 SMPD3 SMTNL1 SMYD2 SMYD4 SNF8 SNORC SNRNP35 SNRPG SNX14 SNX19 SNX29 SNX3 SNX30 SNX4 SOCS4 SORCS2 SORL1 SOS1 SOX12 SOX30 SOX4 SOX6 SOX7 SP3 SPA17 SPAG6 SPANXN2 SPATA32 SPATC1L SPCS1 SPDL1 SPEM1 SPIN2A SPMAP2L SPMIP3 SPMIP5 SPMIP7 SPON1 SPP1 SPPL2A SPSB1 SPTAN1 SRBD1 SRD5A2 SREBF1 SREK1 SRFBP1 SRI SRL SRMS SRP54 SRPK3 SRR SRSF11 SRSF3 SSBP3 SSTR4 ST8SIA3 STAP2 STARD4 STARD5 STAT1 STAT6 STEAP1B STIL STING1 STK17A STK35 STMN2 STOX2 STRADA STT3B STX11 STX1B STX5 STXBP4 STXBP5L SUGP2 SULT1A2 SULT1A3 SUMO3 SURF6 SYCP1 SYNGR4 SYNPO SYT10 SYTL2 TACC2 TACSTD2 TADA2B TAF12 TAF1D TAF3 TAF5 TAF8 TAFA1 TAMALIN TANGO6 TAOK2 TAOK3 TAPT1 TARDBP TAS2R42 TBC1D12 TBC1D16 TBC1D7 TBCE TBL1XR1 TBPL2 TBX20 TBX21 TCEAL5 TCEAL6 TCEAL7 TCF12 TCF15 TCIM TCTN3 TDRD5 TECR TEFM TEKTL1 TENT5C TENT5D TEPSIN TERF1 TERF2 TEX2 TEX9 TFRC TGFBI THAP10 TIA1 TIMM21 TIMM29 TIMM44 TIPE2 TLCD1 TLE1 TLR5 TLR9 TM2D2 TMA7 TMBIM6 TMC8 TMCC1 TMCO4 TMED10 TMED8 TMEM100 TMEM106B TMEM128 TMEM154 TMEM165 TMEM167A TMEM170A TMEM174 TMEM182 TMEM183A TMEM217 TMEM220 TMEM229B TMEM230 TMEM231 TMEM238 TMEM240 TMEM243 TMEM250 TMEM273 TMEM35A TMEM38B TMEM39A TMEM50A TMEM54 TMEM60 TMEM63A TMEM82 TMEM87B TMEM94 TMPO TMPPE TMSB10 TMX2 TNFAIP2 TNFAIP6 TNFRSF18 TNRC6C TOB1 TOMM20L TP53BP1 TP53I11 TP53I13 TP53TG3D TPD52 TPD52L3 TPRKB TRA2A TRABD2A TRAF1 TRAF4 TRAF5 TRAFD1 TRAPPC11 TRAPPC14 TRAPPC4 TRAPPC6A TRIM26 TRIM58 TRIP11 TRIT1 TRMT11 TRMU TRPM3 TRPV2 TSEN2 TSHZ1 TSLIG3C TSN TSPAN12 TSPAN17 TTC19 TTC27 TTC3 TTC8 TTI2 TTL TUB TUBA1C TUBGCP3 TUFM TXNDC17 TXNL4A TXNL4B UAP1L1 UBA6 UBD UBE2D1 UBE2D3 UBE2I UBE2J1 UBE2J2 UBE2V1 UBFD1 UBTF UBXN7 UCHL1 UCK2 UCN3 UEVLD UGP2 ULK2 UPK1B UQCC6 UQCRC2 UROS USF1 USP1 USP26 USP30 USP32 USP36 USP42 USP44 USP45 USP46 UTP6 UVRAG VAPB VCF1 VDAC2 VIPAS39 VIT VKORC1L1 VMP1 VNN1 VPS18 VPS33B VPS35L VPS37C VPS37D VPS4A VPS4B VRK1 VSIG10 VSIG10L VTA1 WARS2 WASHC3 WBP1L WBP2 WDHD1 WDR13 WDR20 WDR3 WDR48 WDR6 WDR75 WDR77 WFDC5 WFS1 WIF1 WIPF1 WIPI1 WNK4 WT1 XAF1 XKR4 XKR6 XPC XPNPEP2 XPO1 XRCC4 YARS2 YBEY YIPF3 YIPF5 YLPM1 YY1 ZBED5 ZBTB37 ZBTB42 ZBTB49 ZBTB7A ZC3H10 ZC3H11D ZC3H12C ZC3H14 ZC3H7B ZC3H8 ZCCHC2 ZCCHC3 ZCCHC9 ZDHHC13 ZDHHC17 ZDHHC6 ZFAND3 ZFHX2 ZFHX4 ZFP14 ZFP28 ZFP36L1 ZFP42 ZFP64 ZFP91 ZFR2 ZFTA ZFYVE1 ZFYVE16 ZGRF1 ZIC3 ZKSCAN5 ZMIZ2 ZMYM4 ZMYM5 ZNF12 ZNF138 ZNF177 ZNF180 ZNF195 ZNF2 ZNF207 ZNF224 ZNF230 ZNF233 ZNF277 ZNF28 ZNF282 ZNF3 ZNF320 ZNF324 ZNF337 ZNF33A ZNF346 ZNF358 ZNF367 ZNF384 ZNF398 ZNF408 ZNF425 ZNF438 ZNF445 ZNF45 ZNF467 ZNF471 ZNF48 ZNF480 ZNF487 ZNF492 ZNF511 ZNF518A ZNF518B ZNF532 ZNF556 ZNF560 ZNF567 ZNF577 ZNF592 ZNF596 ZNF600 ZNF611 ZNF626 ZNF639 ZNF667 ZNF687 ZNF7 ZNF705A ZNF714 ZNF724 ZNF727 ZNF728 ZNF729 ZNF732 ZNF740 ZNF764 ZNF766 ZNF799 ZNF80 ZNF835 ZNF84 ZNFX1 ZNRD2 ZNRF1 ZSCAN1 ZSCAN5A ZSWIM3 ZSWIM6 ZSWIM7 ZWINT ZYG11B ZZZ3
